Paper: PMC10025454 (part 2 of 4)
Gene lists read by software from the paper's tables and supplementary files (Rummagene). Names were converted to human gene symbols, whatever the organism studied; row order is not kept.

Column: mmc6.xlsx-blood_EC-Gene
Genes (1612): A2M AAK1 AASS ABCA1 ABCA5 ABCB1 ABCB9 ABCC1 ABCC4 ABCD3 ABCD4 ABHD2 ABHD5 ABHD6 ABI2 ABL2 ABLIM1 ABLIM2 ABLIM3 ABR ACACB ACAP2 ACE ACER2 ACKR1 ACSS2 ACTN1 ACTN4 ADAM15 ADAMTS1 ADAMTS18 ADAMTS6 ADAMTS9 ADAMTSL1 ADAMTSL3 ADARB2 ADCY4 ADD1 ADD3 ADGRA2 ADGRB3 ADGRF5 ADGRG1 ADGRG6 ADGRL2 ADGRL4 ADIPOR2 ADIRF AFAP1 AFAP1L1 AFAP1L2 AFDN AFF3 AFF4 AGAP1 AGMO AGPAT4 AGTPBP1 AHCTF1 AHI1 AHR AIDA AIF1L AIM2 AKAP12 AKAP13 AKR1C1 ALCAM ALDH1A2 AMD1 ANKDD1A ANKH ANKRD28 ANKRD29 ANKRD33B ANKRD36 ANKRD44 ANKRD6 ANKS1A ANKUB1 ANO2 ANO6 ANXA1 ANXA11 ANXA2 ANXA3 ANXA4 ANXA6 AOPEP APBA1 APLF APOLD1 AQP1 AQP7 ARAP3 ARFGEF3 ARGLU1 ARHGAP10 ARHGAP17 ARHGAP18 ARHGAP24 ARHGAP25 ARHGAP26 ARHGAP28 ARHGAP29 ARHGAP4 ARHGAP5 ARHGEF15 ARHGEF28 ARHGEF3 ARHGEF37 ARHGEF6 ARHGEF7 ARID5A ARID5B ARK2C ARL15 ARL4A ARMC9 ARMH4 ARRB1 ARRDC3 ASAP1 ASAP3 ASL ASPH ASRGL1 ASS1 ATF3 ATF6 ATF7IP2 ATG7 ATL2 ATOH8 ATOSA ATP10D ATP11A ATP11C ATP13A3 ATP1A1 ATP1B3 ATP2A3 ATP2B1 ATP2B4 ATP7B ATP8A1 ATP8B1 ATXN1 ATXN3 AUTS2 AZIN1 B2M B3GNT5 B4GALT1 B4GALT5 BAALC BACE2 BACH2 BAG3 BAIAP2 BAZ1A BBX BCAR3 BCKDHB BCL2 BCL2L14 BCR BEND7 BIN3 BLOC1S5 BLTP1 BMERB1 BMP2K BMP6 BMPR2 BMX BNC2 BOC BPTF BST2 BTG2 BTNL9 BZW2 C1orf21 C21orf91 C2CD2 C6orf62 CA4 CA8 CAB39 CACHD1 CACNA1C CACNA2D1 CACUL1 CADM2 CALCOCO2 CALCRL CALD1 CALM1 CALM2 CALN1 CAMK1D CAMK2D CAMSAP2 CAP2 CAPN2 CAPZA2 CAPZB CARD8 CARHSP1 CARMIL1 CASD1 CASK CASZ1 CAT CAV1 CAVIN2 CBLB CC2D2B CCDC178 CCDC3 CCDC69 CCDC85A CCDC88A CCDC88C CCDC91 CCL14 CCN1 CCN2 CCNH CCNL2 CCNY CCNYL1 CCSER1 CCSER2 CD300LG CD34 CD36 CD46 CD55 CD58 CD74 CD9 CDC14B CDC25B CDC42BPA CDC42BPB CDC42EP4 CDH11 CDH13 CDH23 CDH5 CDK14 CDK17 CDK19 CDK6 CDON CDR2 CDS2 CDYL2 CEACAM1 CEBPD CELF2 CELSR1 CEMIP2 CEP112 CEP85L CFAP36 CFAP54 CFH CFI CGNL1 CHD9 CHKA CHN1 CHODL CHRM3 CHST11 CHST3 CHSY1 CHSY3 CIITA CLASP1 CLDN5 CLEC14A CLEC2D CLIC2 CLIC4 CLIC5 CLIP1 CLMN CLVS1 CMIP CMTM8 CNKSR3 CNN3 CNOT6L CNTNAP3 CNTRL COBLL1 COL15A1 COL18A1 COL21A1 COL4A1 COL4A2 COL8A1 COMMD10 CORO1C CORO2A COTL1 CPAMD8 CPD CPEB4 CPED1 CPM CPNE5 CPT1A CPVL CPXM2 CRACDL CRADD CREB5 CRTC3 CRY1 CRYBG3 CSGALNACT1 CSNK1G3 CSPP1 CTBP2 CTNNAL1 CTNNBIP1 CTNND1 CTSC CTTNBP2 CTTNBP2NL CUBN CX3CL1 CXCL12 CXCL2 CYBRD1 CYSLTR1 CYTH1 CYTH3 DAAM1 DAB2IP DACH1 DAP DAPK1 DAPK2 DCLK1 DCLK2 DDAH1 DDX60 DENND11 DENND1A DENND1B DENND2A DENND2B DENND2C DENND3 DENND4A DEPP1 DEPTOR DGKD DGKE DGKH DGKI DGKZ DGLUCY DHRS3 DICER1 DIP2B DIP2C DIPK2B DISC1 DIXDC1 DKK2 DLC1 DLG2 DLGAP1 DLGAP4 DLL1 DLL4 DMD DNAH14 DNAH6 DNAJC18 DNM3 DNMBP DOC2B DOCK1 DOCK11 DOCK4 DOCK5 DOCK6 DOCK9 DPYD DPYSL2 DRAM1 DSG2 DST DSTN DTNA DUSP1 DUSP16 DUSP5 DUSP6 DYNC2I1 DYSF EBF1 EBF3 ECSCR EDN1 EEA1 EEF1G EEPD1 EFNA5 EFNB2 EGFL8 EGFR EGLN1 EGR1 EGR3 EHBP1L1 EHD4 EIF2AK4 EIF4EBP2 ELAPOR2 ELF1 ELF2 ELK3 ELN ELOVL5 ELOVL7 EMCN EML1 ENAH ENDOD1 ENG ENPP2 ENSA ENTPD1 ENTREP2 EPAS1 EPB41 EPB41L1 EPB41L2 EPB41L3 EPB41L4A EPB41L5 EPHA3 EPHA4 EPHB4 ERBB4 ERC1 ERCC6L2 ERICH1 ERN1 ERRFI1 ESAM ESYT2 ETS1 ETS2 ETV6 EVA1C EVL EXOC2 EXOC6 EXOC6B EXT1 F8 FAAH2 FABP4 FABP5 FADS3 FAM107A FAM110D FAM117B FAM124B FAM135A FAM13A FAM13C FAM149A FAM171A1 FAM174B FAM184A FAM20A FAM222B FAM241A FAM53B FANCL FAR2 FARP1 FAT4 FBLIM1 FBLN2 FBLN5 FBN1 FBXL2 FBXL7 FBXO11 FBXO31 FBXO34 FCHSD2 FEM1C FERMT2 FGD6 FGF12 FGF13 FGF2 FGFR1 FGGY FGR FHL1 FILIP1 FILIP1L FKBP5 FLI1 FLNB FLOT1 FLRT2 FLT1 FLT4 FMNL2 FMNL3 FMO2 FN1 FNBP1 FNBP1L FNDC3B FNIP2 FOS FOXJ3 FOXN2 FOXN3 FOXO1 FOXO3 FOXP1 FRMD3 FRMD4A FRMD4B FRMPD4 FRY FUT8 FYN GAB2 GABARAPL1 GABBR1 GADD45A GADD45B GALNT1 GALNT15 GAREM1 GARRE1 GASK1B GATA6 GBE1 GCH1 GCNT1 GCNT2 GEN1 GFOD1 GFOD2 GHR GIPC2 GJA5 GLCE GLDN GLG1 GLIS3 GLUD1 GMDS GMNN GNA14 GNAI1 GNB4 GNG12 GNG7 GNS GOLGA8A GOLGA8M GOSR2 GPCPD1 GPIHBP1 GPM6A GPM6B GPR160 GPRC5B GPX3 GRB14 GRIK4 GSE1 GSN GSTCD GTF2I GUCY1A1 GUK1 GULP1 GYPC HBEGF HDAC9 HDGFL3 HECW2 HEG1 HERC1 HERC2 HERC6 HERPUD1 HES4 HEY1 HIBCH HIF1A HIF3A HIP1 HIP1R HIPK2 HIPK3 HIVEP1 HIVEP3 HLA-DPB1 HLA-DRB1 HLF HMCN1 HMCN2 HNRNPU HOMER2 HOXD9 HRH1 HSD17B11 HSD17B12 HSF1 HSPB1 HSPG2 HSPH1 HTR4 ICA1L ICAM1 ICAM2 IFI16 IFI44 IFI44L IFNAR2 IFNGR1 IFT140 IFT88 IGF1R IGF2BP2 IGF2R IGFBP3 IGFBP4 IGFBP7 IL15 IL18R1 IL1R1 IL33 IL3RA IL4R IL6 IL6ST INHBB INPP1 INSR IP6K2 IPO9 IQCJ-SCHIP1 IQCK IRAG2 IRAK3 ITGA1 ITGA2 ITGA3 ITGA5 ITGA6 ITGAV ITGB1 ITGB3 ITGB4 ITGB5 ITIH5 ITM2B ITPKB ITPKC ITPR1 ITPR2 ITPRID2 ITPRIP ITSN1 ITSN2 IVNS1ABP JAG1 JAG2 JAK2 JAM2 JAZF1 JCAD JDP2 JMJD1C JUP KALRN KANK2 KANK3 KCNB1 KCNC4 KCNJ2 KCNMB3 KCNN3 KCNQ1 KCNT2 KCTD12 KDM4B KDM7A KDR KIAA0319L KIAA1217 KIAA1549 KIF13B KIFC3 KIRREL1 KLF12 KLF2 KLF6 KLF7 KLF8 KLF9 KLHL13 KLHL29 KLHL3 KLHL5 KRABD2 KYNU LAMA2 LAMA3 LAMA4 LAMA5 LAMB1 LARGE1 LCP2 LDB2 LDHA LDLRAD3 LEF1 LHFPL2 LHFPL6 LHX6 LIFR LIMA1 LIMCH1 LIMD1 LIMS1 LIMS2 LIPE LITAF LMCD1 LMNA LNX1 LOXL2 LPCAT2 LPCAT4 LPL LPP LRCH1 LRIG1 LRP5 LRP6 LRRC1 LRRC8A LRRC8C LRRC8D LRRK2 LSS LTBP4 LTBR LYN LYST MAGI1 MAGI2 MAGI3 MAGT1 MAML2 MAML3 MAMLD1 MAN1A1 MAN1C1 MAOA MAP1B MAP2 MAP2K6 MAP3K20 MAP3K3 MAP3K5 MAP3K6 MAP3K8 MAP4 MAP4K3 MAP4K4 MAPK11 MAPK14 MAPRE2 MARK1 MAST4 MATN2 MBNL1 MBOAT2 MCAM MCC MCF2L MCL1 MCTP1 MCTP2 MCU MCUB MDFIC MDN1 ME3 MECOM MED13L MEF2C MEGF6 MEIS2 MEOX1 MEOX2 MERTK MET MFSD6 MGAT1 MGAT4A MGAT5 MGLL MGST3 MIB1 MICAL2 MID1 MINDY4 MLEC MLKL MLLT3 MLPH MLXIP MMP16 MMP28 MMRN1 MOB3B MPDZ MPP3 MPPED2 MPRIP MRC2 MRPL1 MRPL33 MRPS28 MRRF MRTFB MSI2 MSRB3 MT2A MTCL2 MTSS1 MTURN MTUS1 MVB12B MX1 MX2 MXD4 MXI1 MYADM MYEF2 MYH10 MYL6 MYL9 MYLIP MYO10 MYO15B MYO18A MYO1B MYO1D MYO1E MYO5A MYO6 MYO9A MYOF MYRIP NALF1 NAMPT NARF NAV1 NAV2 NAV3 NBEA NBEAL1 NCALD NCAM1 NCKAP1 NCOA3 NCOA7 NDRG1 NDRG4 NDST1 NEBL NECTIN2 NEDD4L NEDD9 NEK7 NET1 NEURL1B NFAT5 NFATC1 NFATC2 NFATC3 NFE2L1 NFKBIA NFKBIZ NHERF2 NHS NHSL1 NHSL2 NIBAN1 NIBAN2 NKAIN2 NKTR NLGN1 NLGN4X NLK NLRC5 NLRP1 NMD3 NMNAT2 NMT2 NOCT NOS1AP NOSTRIN NOTCH4 NOVA2 NOX4 NPAS2 NPAS3 NPC1 NPDC1 NPIPB5 NPNT NPTN NR2F2 NR4A1 NR4A2 NR5A2 NRG2 NRP1 NRP2 NSUN6 NT5DC1 NTN1 NTN4 NTRK2 NUAK1 NUCB2 NUDT4 NXN ODF2L OLFM1 ORAI2 OSBP2 OSBPL10 OSBPL1A OSBPL5 OSMR OTUD7B OXR1 P3H2 PACS1 PACSIN2 PALD1 PALLD PALM2AKAP2 PALMD PAPSS2 PARD3 PARM1 PARP14 PARP4 PARVA PAWR PBX1 PCCA PCDH11X PCDH17 PCDH19 PCED1B PCNX1 PCNX2 PCSK5 PCTP PDCD4 PDE2A PDE4D PDE7B PDE9A PDGFB PDGFD PDIA5 PDK4 PDLIM1 PDLIM3 PDLIM5 PDZD2 PDZRN3 PEAK1 PECAM1 PELI1 PELI2 PEX3 PFKFB3 PGM5 PHACTR1 PHC2 PHF10 PHKB PHLDB1 PHLDB2 PHLPP1 PHTF2 PHYKPL PICALM PIEZO1 PIK3C2A PIK3C2B PIK3R3 PIM3 PIP4K2A PIP5K1B PITPNC1 PITPNM2 PITPNM3 PKD1L1 PKIG PKN1 PKN3 PKP4 PLA2G4A PLA2R1 PLAT PLCB1 PLCB4 PLCE1 PLCL1 PLCL2 PLCXD3 PLD1 PLEKHA2 PLEKHA7 PLEKHG2 PLIN2 PLLP PLOD2 PLPP1 PLPP3 PLS3 PLSCR1 PLSCR4 PLVAP PLXDC2 PLXNA2 PLXNA4 PLXNB2 PLXND1 PML PMP22 PNISR PODXL POLB POLR2J3 POSTN PPA1 PPARG PPFIBP1 PPL PPM1D PPM1F PPM1H PPM1L PPP1CB PPP1R13B PPP1R9A PPP2R1B PPP2R3A PPP2R5A PPP2R5C PPP3CA PPP3CC PPP3R1 PRAG1 PRCP PRDM1 PRDM16 PRELID2 PREX1 PREX2 PRICKLE2 PRKACB PRKAG2 PRKAR1B PRKAR2A PRKCA PRKCH PRKD1 PRKG1 PRKN PRKX PRORP PROS1 PRPSAP1 PRSS23 PRXL2A PSD3 PSME4 PTGER4 PTGIS PTK2 PTK2B PTMA PTPN1 PTPN12 PTPN14 PTPN21 PTPRB PTPRE PTPRG PTPRJ PTPRM PTPRN2 PTPRT PUDP PXDC1 PXDN PXN QKI QTMAN RAB11A RAB11FIP1 RAB11FIP5 RAB27A RAB3C RAB7A RAB8B RABGAP1 RAD9A RAI14 RALB RALGAPA1 RALGAPA2 RALGDS RALGPS1 RAMP3 RANBP17 RAP1B RAP2A RAPGEF1 RAPGEF2 RAPGEF3 RAPGEF4 RAPGEF5 RAPH1 RASA3 RASA4 RASA4B RASAL2 RASGRF2 RASGRP3 RASSF8 RASSF9 RBFOX2 RBMS2 RBMS3 RBP7 RBPMS RCAN2 RCOR1 RDX REEP3 RELB RERE REV3L RFTN1 RFTN2 RFX2 RFX3 RGCC RGL1 RGS3 RGS6 RHBDF2 RHOB RHOBTB1 RHOJ RHOU RICTOR RIMKLB RIN3 RIPOR2 RNF115 RNF122 RNF144A RNF144B RNF152 RNF19A RNF216 ROBO4 ROR1 RORA RPH3AL RPS6KA2 RPS6KA5 RRBP1 RSU1 RTN4 RTTN RUSC2 RYR3 S100A6 S1PR1 SAMD12 SAMD4A SAMD5 SAMHD1 SAT1 SBF2 SBNO2 SCAMP1 SCARB1 SCD5 SCMH1 SCN11A SCN4A SCN8A SCNN1B SCUBE2 SDCBP SDK1 SEC14L1 SEL1L3 SELE SELP SEM1 SEMA3E SEMA3F SEMA3G SEMA4A SEMA6A SEMA6D SENP7 SEPTIN10 SERINC5 SERPINB1 SERPINB6 SERTAD2 SESN1 SESN3 SESTD1 SETBP1 SFMBT2 SGCE SGIP1 SGK1 SGMS1 SGSM1 SH2D3C SH3BGRL2 SH3BP4 SH3BP5 SH3GL1 SH3KBP1 SH3PXD2A SH3PXD2B SH3RF1 SH3RF2 SH3RF3 SHANK2 SHANK3 SHB SHC1 SHE SHOC2 SHROOM1 SHROOM2 SIDT1 SIK2 SIPA1L1 SIPA1L2 SKIL SLC10A6 SLC12A2 SLC12A6 SLC16A14 SLC16A7 SLC1A1 SLC22A23 SLC25A13 SLC25A25 SLC26A5 SLC27A1 SLC2A3 SLC35D4 SLC38A1 SLC38A2 SLC45A4 SLC48A1 SLC4A4 SLC4A7 SLC5A4 SLC7A1 SLC8A1 SLC9A9 SLCO2A1 SLCO3A1 SLCO4A1 SLFN12L SLIT3 SMAD1 SMAD2 SMAD3 SMAD9 SMARCA2 SMC6 SMG7 SMTN SMURF2 SNCAIP SNCG SNED1 SNRNP70 SNTB2 SNTG2 SNX9 SOCS3 SOD2 SORBS1 SORBS2 SORT1 SOS1 SOX13 SOX17 SOX5 SOX6 SP100 SPAAR SPARC SPATA13 SPATA6 SPATA6L SPC25 SPDYA SPECC1 SPG7 SPHK1 SPNS2 SPRED2 SPRY1 SPSB1 SPTAN1 SPTBN1 SPTLC2 SPTLC3 SREBF2 SRGAP1 SRGAP2 SRGN SRP14 SRPX2 SRSF4 SSBP3 SSH1 SSH2 ST3GAL1 ST6GAL1 ST6GALNAC3 ST8SIA4 ST8SIA6 STAB1 STARD13 STARD3 STARD9 STAT1 STC1 STEAP1B STIM2 STING1 STK10 STK17B STK24 STK38 STK38L STOM STOX2 STX12 STXBP1 STXBP6 SUGP2 SULF1 SUN1 SUPT3H SV2B SV2C SVIL SWAP70 SYBU SYCP2 SYN2 SYN3 SYNE1 SYNJ2 SYNPO SYT1 SYT15 TACR1 TAFA2 TANC2 TAOK1 TAPBP TBC1D1 TBC1D22A TBC1D30 TBC1D4 TBC1D8 TBC1D9 TBCD TBL1X TBX1 TC2N TCF7L1 TCF7L2 TEAD1 TEAD2 TEAD4 TEK TES TESC TEX2 TFPI TGFBR2 TGFBR3 TGM2 THRB THSD4 THSD7A TIAM1 TIAM2 TIE1 TIMP3 TIPARP TJP1 TLE1 TLE2 TLL1 TLN2 TM4SF1 TM6SF1 TMC6 TMC7 TMCC1 TMCC3 TMEM100 TMEM117 TMEM131L TMEM135 TMEM163 TMEM178B TMEM204 TMEM233 TMEM255B TMEM273 TMEM63A TMEM87B TMEM91 TMOD1 TMOD3 TMSB10 TMTC1 TMTC2 TNFAIP8 TNFRSF10A TNFRSF1A TNK2 TNS1 TNXB TOMM6 TOX TOX2 TPD52 TPD52L1 TPK1 TPM1 TPM3 TPO TPST1 TPST2 TRABD2B TRAK1 TRANK1 TRIM2 TRIM25 TRIM56 TRIOBP TRMT9B TRPM6 TRPS1 TSC22D1 TSC22D2 TSHZ1 TSHZ2 TSHZ3 TSPAN12 TSPAN13 TSPAN14 TSPAN15 TSPAN18 TSPAN2 TSPAN4 TSPAN7 TTC13 TTC21B TTC28 TTC7A TTC7B TTYH3 TUBB6 TUSC3 TXNDC16 TXNIP TXNL4B UACA UAP1 UBE2E2 UBE2H UBE3D UBN1 UCK2 UHRF2 ULK4 UNC5B UNC5C UPP1 URGCP USP13 USP31 USP36 USP53 USP54 USP6NL UTRN UVRAG VAPA VASH1 VAV2 VAV3 VCAN VCL VEGFC VEZT VGLL4 VIM VPS13A VPS37B VSIR VWF WARS1 WDFY1 WDFY3 WDR35 WDR44 WIPF1 WIPF3 WIPI1 WLS WNK1 WNT2B WSB1 WWC2 WWP1 WWTR1 XAF1 XPR1 YAP1 YBX3 YES1 YPEL2 ZBTB16 ZBTB38 ZBTB46 ZBTB7C ZC2HC1A ZC3H12C ZDHHC13 ZDHHC14 ZDHHC17 ZDHHC9 ZEB2 ZFAND5 ZFP36 ZFPM2 ZHX3 ZMYND8 ZNF160 ZNF366 ZNF385D ZNF423 ZNF438 ZNF462 ZNF521 ZNF608 ZNF644 ZNF704 ZNF827 ZNRF1 ZNRF3

Column: mmc6.xlsx-lymph_EC-Gene
Genes (798): ABCA6 ABHD17B ABHD6 ABI3BP ABLIM1 ABLIM3 ACSM3 ADAM10 ADAM19 ADAM22 ADAM9 ADAMTS12 ADAMTS9 ADAMTSL3 ADCY4 ADD3 ADGRF5 ADGRG3 AFDN AFF1 AGAP1 AGPAT4 AKAP12 AKAP13 AKAP9 AKR1C1 AKR1C3 ALCAM ALDH3A2 ALG14 ANGPT2 ANK2 ANKDD1A ANKH ANKRD36 ANKRD36B ANKS1A ANO10 ANO2 ANTXR2 ANXA1 ANXA2 AOAH AP2A2 AP5Z1 APBA1 APBB2 APOLD1 ARFGEF3 ARHGAP10 ARHGAP17 ARHGAP18 ARHGAP21 ARHGAP26 ARHGAP28 ARHGAP42 ARHGEF28 ARHGEF3 ARHGEF9 ARL15 ARRB1 ARRDC3 ART4 ASAP1 ASAP2 ATP10A ATP11A ATP11B ATP1A1 ATP2B1 ATP2B4 ATP8B2 ATXN3 B4GALT1 B4GALT5 BAALC BABAM2 BAZ2B BCL2L1 BCO2 BCR BHMT2 BLTP1 BMP2K BMPR2 BMX BTBD7 C1orf21 CA8 CABLES1 CACHD1 CACNA1E CALCOCO2 CALCRL CALD1 CALM1 CAMK2D CAMKK2 CAMSAP2 CAMTA1 CARD10 CASP10 CATSPERB CAV1 CCDC102B CCDC136 CCDC141 CCDC144A CCDC88A CCL21 CCSER1 CD200 CD24 CD36 CD55 CDC14A CDC40 CDC42EP5 CDH13 CDH22 CDK19 CDK6 CDKL1 CEBPZ CELF2 CELSR1 CEP170 CERS4 CERS6 CERT1 CFAP54 CFH CHST15 CHSY3 CLCN3 CLDN11 CLDN5 CLIC4 CMIP CNN3 CNST CNTN4 CNTNAP3B COBLL1 COL4A1 COX7A2L CPEB2 CPNE5 CPT1A CRADD CREB5 CRPPA CRY1 CSNK1G2 CTDSPL CUX1 CYTH1 DAPK1 DCDC2C DDAH1 DENND1A DENND2A DENND2B DEPDC5 DEPTOR DGKH DIAPH2 DIPK2B DIXDC1 DLC1 DLG2 DNAH6 DNAJB1 DOC2B DOCK11 DOCK5 DOCK6 DOCK8 DOCK9 DPEP2 DPYSL3 DSCAML1 DSEL DST DTX1 DTX4 DUS2 DUSP6 DYNC1I1 ECE1 ECHDC2 EDEM3 EDNRB EEA1 EEIG1 EEIG2 EFCC1 EFEMP1 EFNA5 EFNB2 EGFL7 EHBP1 EHBP1L1 EIF4G1 ELAPOR2 ELF2 ELK3 ELN EMCN EMP1 EMP2 ENOX1 ENTPD1 EPB41 EPB41L2 EPB41L4B EPN2 EPS15 ETS1 EXOC6 EYA1 FAF1 FAM107B FAM117A FAM168A FAM171A1 FAM171B FAM222B FAM241A FAR1 FARP1 FBN1 FBXL17 FBXL2 FBXO25 FBXO33 FBXO34 FDPS FERMT2 FGD6 FGF13 FGFR1 FHIT FHL1 FHL2 FILIP1 FLOT2 FLRT2 FLT4 FLVCR2 FMNL2 FN1 FNDC3B FNIP1 FOXC2 FOXP1 FOXP2 FRMD4A FRMD4B FRMD6 FSTL1 FXYD6 GABRE GALNT1 GALNT15 GALNT18 GALNT2 GAS6 GAS7 GATA2 GCNT1 GFOD1 GIPC2 GJA1 GNAQ GNAS GNG12 GNG7 GPATCH2 GPM6A GPSM1 GRAMD1A GRAMD4 GREB1L GRIK1 GRK5 GUCY1A1 GYPC HDAC4 HECW2 HERPUD2 HGF HIF1A HIF3A HIP1 HIPK3 HLA-B HMCN1 HOMER1 HOXD3 HPCAL1 HS3ST2 HSD17B11 HSP90AA1 HSPD1 HYCC1 IARS2 IFT52 IGF1 IL1R1 IL6ST IL7 INF2 INPP4B IPO11 IQGAP1 ITGA3 ITGA6 ITGA9 ITGBL1 ITIH5 ITM2B ITPKB JADE3 JCAD JMJD1C KALRN KANK1 KANK2 KCND2 KCND3 KCNIP1 KCNK2 KCNN3 KCNT2 KHDRBS1 KIAA0825 KIAA1958 KIF13A KIF21A KIF26B KLF12 KLF2 KLF6 KLHL13 KPNA5 KREMEN1 L3MBTL4 LAMA4 LAMA5 LAMB1 LATS2 LCAT LDB2 LDLRAD4 LGR4 LHFPL2 LHFPL6 LIMCH1 LIMK2 LMCD1 LMNA LNX1 LPIN2 LRCH1 LRCH2 LRIG1 LRP11 LRRC1 LRRK2 LSS LTBP1 LYPD6 LYVE1 MACF1 MAF MAGI1 MAML2 MAML3 MAN1A2 MAN1C1 MAN2A1 MAOA MAP3K1 MAP4 MAPK14 MARK1 MAST4 MBNL1 MBOAT1 MCL1 MCTP1 MCU MDFIC ME3 MEF2A MEF2C MEGF6 MEIS2 MEOX2 MICAL3 MIGA1 MINDY2 MITF MLF1 MLLT3 MMRN1 MOB3A MPDZ MPP7 MRC1 MRTFB MSH2 MTAP MTHFD1L MTMR12 MTSS1 MYADM MYCBP2 MYCT1 MYH10 MYLIP MYO10 MYO1D MYO5A NALF1 NARF NAV1 NAV2 NBAS NBEAL1 NCALD NCAM1 NCKAP5 NCOA2 NCOA3 NCOR2 NDRG1 NECTIN3 NEDD4L NEO1 NET1 NFATC1 NFATC2 NFIA NFIB NFIC NHSL1 NHSL3 NIBAN1 NMNAT2 NOCT NOD1 NPAS3 NPY1R NR1D2 NR3C2 NR4A1 NRK NRP2 NRXN3 NTN1 NTN4 NUAK1 NUDT9 NUMB NUP160 NXN OAF ODAD2 ODC1 OGFR ORC4 OSBP OSBP2 OSBPL10 OXNAD1 OXR1 P3H2 P4HA3 PACS1 PAK4 PALLD PALM2AKAP2 PAPOLB PAPSS1 PARD3 PARD3B PARD6G PARP1 PARVA PCED1B PCLO PCMTD1 PCNX4 PCSK6 PDE2A PDE4D PDGFC PDGFD PDK3 PDLIM1 PDLIM3 PDXK PDZRN3 PEAK1 PELI1 PELI2 PER1 PER3 PGAP1 PGM2L1 PGM5 PHLDB2 PHLDB3 PIAS1 PIEZO1 PIEZO2 PIK3C2G PIM3 PKHD1L1 PLA2R1 PLAAT3 PLCB1 PLCB4 PLCE1 PLCG1 PLCG2 PLD1 PLEC PLEKHG1 PLEKHG3 PLPP1 PLXDC2 PLXNA2 PLXNA4 PMS1 PODXL POF1B POR PPARG PPFIBP1 PPP1R12A PPP1R13B PPP1R13L PPP1R9A PPP2CB PPP3CA PRAG1 PRICKLE1 PRKAR1B PRKCA PRKG1 PROX1 PRPF40A PRPSAP1 PRR5L PRSS23 PTCHD4 PTK2 PTPN11 PTPN14 PTPN18 PTPRB PTPRD PTPRE PTPRG PTPRJ PTPRM PTPRS PUM3 PVR PXDC1 QKI QSOX1 RAB11FIP5 RAB31 RAB8B RADIL RAF1 RAI14 RAI2 RALGDS RAMP3 RAPGEF3 RAPGEF4 RAPGEF5 RAPH1 RASGRF2 RASSF4 RASSF8 RBMS3 RBPMS RCAN1 RCSD1 RECK RELN REPS2 REV3L RGL1 RGS16 RHOJ RIN3 RNF144A ROBO4 ROR1 RORA RPGR RTN4 RUNX1T1 RUSC1 SAMD4A SAMD9L SAMHD1 SASH1 SBF2 SBSPON SCFD2 SCG3 SCMH1 SCN3A SCN9A SCNN1B SDK1 SEC31A SEL1L3 SEMA3D SEMA4D SERINC5 SERPINB9 SERTAD2 SESTD1 SGCD SGCE SGIP1 SGMS2 SH3D19 SH3KBP1 SH3RF3 SHC1 SHC2 SIPA1L3 SLAMF6 SLC39A11 SLC41A1 SLC44A2 SLC5A3 SLC7A1 SLC9A9 SLCO2A1 SLCO2B1 SLCO3A1 SMAD1 SMTN SMYD2 SNCAIP SNED1 SNRK SNTB1 SNTB2 SNTG2 SNX2 SNX25 SNX6 SOCS2 SOCS6 SORBS1 SOX13 SOX4 SPAG9 SPECC1L SPNS2 SPRED1 SPTBN1 SRPK2 SSH2 ST3GAL1 ST3GAL6 ST6GALNAC3 ST6GALNAC5 ST7 STAB2 STARD13 STARD9 STIM2 STK10 STK3 STOM STON2 STOX2 STX18 STX3 STXBP6 SULF2 SUN1 SUPT3H SV2B SV2C SWAP70 SYNE1 TAF1D TANC1 TANK TAOK1 TAX1BP1 TBX1 TC2N TCERG1 TCTN3 TDRD10 TEAD1 TENM3 TERF1 TESK2 TFPI TGFBR2 TGFBR3 THRB THSD1 THSD4 THSD7A TJP1 TLL1 TMEM131L TMEM255B TMEM67 TMOD1 TMOD2 TMTC2 TMTC4 TNFRSF19 TNIK TNXB TPCN1 TRAK1 TRAM2 TRIM13 TRIM33 TRIM8 TRMT9B TSC22D1 TSHZ2 TSPAN11 TSPAN14 TSPAN18 TSPAN5 TSPEAR TTC28 TTC9 TTN TUSC3 TUT4 UACA UBA2 UBE2Q2 UBTD1 UGP2 ULK1 ULK2 UNC5B UPF2 UTRN UVRAG VANGL2 VAV2 VAV3 VEGFA VEZT VPS37B VRK2 VSTM4 VWF WARS1 WHRN WLS WNK1 XIAP XPR1 XYLB YES1 YTHDC2 ZBTB16 ZBTB20 ZBTB46 ZC3HAV1 ZDHHC14 ZDHHC17 ZFHX4 ZFPM2 ZHX2 ZMYND8 ZNF148 ZNF385D ZNF462 ZNF521 ZNF704 ZNF831 ZSWIM5

Column: mmc6.xlsx-vasc_acc-Gene
Genes (1613): AAK1 AASS ABCA1 ABCA10 ABCA6 ABCA8 ABCA9 ABCC1 ABCC9 ABHD2 ABI3BP ABL1 ABLIM2 ABLIM3 ABO ABR ACACB ACER2 ACKR3 ACSS3 ACTA2 ACTG2 ACTN1 ACTN4 ACVR1B ADAM17 ADAM19 ADAM33 ADAMTS1 ADAMTS10 ADAMTS12 ADAMTS18 ADAMTS2 ADAMTS5 ADAMTS9 ADAMTSL3 ADARB1 ADCY4 ADCY5 ADCY6 ADCY9 ADCYAP1R1 ADD3 ADGRF5 ADGRL1 ADGRL2 ADGRL3 ADIRF ADISSP ADRA1A AEBP1 AEBP2 AFAP1 AFF1 AFF3 AGAP1 AGAP2 AGBL3 AGMO AGO4 AGPAT4 AGTPBP1 AGTR1 AHCYL2 AHI1 AHNAK AHR AK5 AKAP1 AKAP6 AKAP9 AKNA ALDH1L2 ALPK3 AMOTL1 AMT ANAPC4 ANGPT1 ANGPT2 ANGPT4 ANGPTL1 ANGPTL2 ANGPTL4 ANK2 ANK3 ANKDD1A ANKH ANKRD10 ANKRD28 ANKRD29 ANKRD33B ANKRD44 ANKS1A ANKS1B ANO1 ANO3 ANO4 ANP32A ANTXR1 ANTXR2 ANXA2 ANXA5 ANXA6 AOPEP AOX1 APBA1 APBB2 APC APPBP2 APPL2 AQP7 AR ARGLU1 ARHGAP1 ARHGAP15 ARHGAP17 ARHGAP18 ARHGAP20 ARHGAP21 ARHGAP24 ARHGAP28 ARHGAP35 ARHGAP42 ARHGAP44 ARHGAP5 ARHGAP6 ARHGDIA ARHGDIB ARHGEF10L ARHGEF12 ARHGEF17 ARHGEF26 ARHGEF3 ARHGEF40 ARHGEF6 ARHGEF7 ARID1B ARID5B ARL15 ARMH3 ARPC1A ARRB1 ARSJ ASAH1 ASAP1 ASPA ASPH ASXL2 ATF7IP ATP10A ATP11A ATP1A2 ATP1B3 ATP8B1 ATP8B4 ATR ATRX ATXN1 AUTS2 AVPR1A B3GALNT2 B4GALT1 B4GALT5 BACE2 BACH1 BASP1 BAZ1A BAZ1B BAZ2B BCAM BCAR3 BCAS3 BCL2 BCL2L1 BCR BEND7 BHLHE40 BICC1 BICD1 BLCAP BMAL1 BMERB1 BMP2 BMP5 BMPER BMPR1B BNC2 BNIP3L BOC BTG2 BTNL9 C11orf58 C11orf96 C12orf75 C1QTNF1 C1R C1RL C1S C1orf21 C2CD2 CAB39L CABLES1 CABP1 CACHD1 CACNA1A CACNA1C CACNA1H CACNA2D1 CACNA2D3 CACNB2 CALD1 CAMK1D CAMK2D CAMK2G CAMTA1 CAP2 CAPN2 CAPZA2 CARMIL1 CASQ2 CAT CAV2 CBFA2T2 CBLB CC2D2A CC2D2B CCAR1 CCDC102B CCDC141 CCDC144A CCDC170 CCDC192 CCDC3 CCDC32 CCDC7 CCDC85A CCDC91 CCDC92 CCN1 CCN2 CCND2 CCND3 CCNH CD36 CD44 CD47 CD59 CD9 CDC37L1 CDC42BPA CDC42EP4 CDH11 CDH13 CDH6 CDHR3 CDIN1 CDK14 CDK17 CDK18 CDK6 CDKL1 CDKL3 CDKL5 CDON CDYL CDYL2 CECR2 CELF2 CEP164 CERS6 CFAP69 CFD CFH CFLAR CHCHD3 CHD3 CHD7 CHD9 CHKB CHN1 CHORDC1 CHST11 CHST15 CHSY3 CHURC1 CLASP2 CLASRP CLCN5 CLEC16A CLIP2 CLMN CLSTN2 CLSTN3 CLTCL1 CLYBL CMPK1 CMTM7 CMTM8 CMYA5 CNGA1 CNNM2 CNR1 CNST CNTN4 CNTNAP3B COBLL1 COL12A1 COL14A1 COL15A1 COL18A1 COL1A1 COL1A2 COL21A1 COL23A1 COL25A1 COL27A1 COL3A1 COL4A1 COL4A2 COL4A5 COL4A6 COL5A1 COL5A2 COL5A3 COL6A1 COL6A2 COL6A3 COLGALT1 COPG2 COX4I2 COXFA4L2 CPEB2 CPED1 CPM CPSF4 CRACR2A CREB3L2 CREB5 CRIM1 CRIP2 CRISPLD2 CRTC1 CRTC3 CSDC2 CSGALNACT1 CSNK1E CSPG4 CSRNP3 CSRP2 CTBP2 CTNNA3 CTPS1 CTSC CTTNBP2 CWC27 CXCL12 CYBA CYGB CYP4X1 CYRIA CYSTM1 CYTH3 DAAM1 DAAM2 DAB1 DAB2IP DACH2 DAP3 DAPK1 DAPK2 DCBLD1 DCBLD2 DCLK1 DCLK2 DCN DDAH1 DDI2 DDR2 DDX3X DENND2A DENND2B DENND4C DENND5A DEPP1 DGKB DGKD DGKE DGKG DGKH DGKZ DHX36 DIAPH1 DIAPH2 DICER1 DIPK1A DKK3 DLC1 DLG2 DMD DMPK DNAAF9 DNAJC1 DNMBP DOCK10 DOCK3 DOCK4 DOCK6 DOCK8 DOCK9 DOK6 DOT1L DPF3 DPH6 DPY19L2 DPYD DPYSL2 DSCAML1 DSE DSTN DTNA DTWD1 DYNC1I1 DYNC2H1 DYNC2LI1 DYRK1A DYSF EBF2 EBF3 EDA EDIL3 EDNRA EDNRB EEF2K EEIG2 EEPD1 EFHD1 EGFLAM EGR1 EHBP1 EHBP1L1 EHMT1 EIF2AK4 EIF2B3 EIF4G3 ELAPOR2 ELK3 ELL2 ELN EMCN EMP1 ENAH ENOX1 ENPEP ENPP1 ENPP2 ENTPD1 EOGT EPAS1 EPB41L1 EPB41L2 EPB41L3 EPB41L4A EPHA3 EPN2 EPOR EPS8 ERBB4 ERCC1 ERICH1 ERRFI1 ESR1 ESYT2 ETF1 ETS1 ETS2 ETV6 EVA1C EVL EXOC2 EXT1 EYA2 EYA4 EZH1 EZR FABP4 FABP5 FAM107B FAM110B FAM133B FAM13A FAM13C FAM162B FAM168A FAM241A FAR2 FARP1 FAT3 FBLIM1 FBN1 FBXL2 FBXO32 FCGRT FCHSD2 FDX1 FER FERMT2 FEZ2 FGF1 FGF10 FGF14 FGF7 FGFR1 FHIT FHL1 FHL2 FHL5 FHOD3 FILIP1 FILIP1L FKBP1A FKBP5 FLI1 FLNA FLNB FLRT2 FMO2 FN1 FNBP1L FNDC3B FNIP2 FOS FOSB FOXJ3 FOXK1 FOXK2 FOXN2 FOXN3 FOXO1 FOXO3 FOXP1 FRAS1 FREM1 FRK FRMD3 FRMD4A FRMD6 FRY FRYL FSTL1 FUT8 FXR1 FXYD6 FYN FZD4 GAB1 GAB2 GADD45B GALNT14 GALNT17 GALNT18 GAREM1 GARNL3 GAS6 GATA6 GATAD2A GCC2 GCLC GEM GFOD1 GFPT1 GGT5 GHR GIPR GJA4 GJA5 GJC1 GLCCI1 GLDN GLI3 GLIS3 GLS GNAI1 GNAO1 GNAQ GNB1 GNG2 GOLGA3 GOLGA8A GOLM1 GPC3 GPC6 GPCPD1 GPI GPM6B GPR135 GPR173 GPR20 GPRIN3 GPX3 GRAMD2B GRID1 GRIN2A GRIP2 GRK3 GRK5 GSE1 GTF2I GUCY1A1 GUCY1A2 GUCY1B1 HACD1 HADH HDAC9 HDDC2 HDX HEG1 HELZ HERC1 HEY1 HEYL HHAT HIP1 HIPK2 HIPK3 HIVEP2 HIVEP3 HMCN1 HMCN2 HMOX2 HNRNPM HOXB3 HOXD3 HPSE2 HRH2 HS3ST2 HSDL2 HSPA12A HSPB1 HSPG2 ICA1 ID4 IER2 IFNGR1 IFT81 IGF1R IGF2R IGFBP2 IGFBP4 IGFBP7 IGSF9B IHO1 IL15 IL16 IL1R1 IL1RAPL1 IL34 IL6ST ILF3 IMMP2L INKA2 INPP4B INPP5A INPP5B INSR INTS12 INTU IP6K1 IP6K2 IQCJ-SCHIP1 IQCN IQSEC1 IRAG1 IRAK3 IRF3 ISYNA1 ITGA1 ITGA3 ITGA7 ITGA8 ITGB5 ITGBL1 ITIH4 ITIH5 ITPK1 ITPR1 ITPRIPL2 ITSN1 JADE1 JAG1 JAK2 JAZF1 JPH2 JUN JUNB KALRN KANK1 KANSL1L KBTBD12 KCNAB1 KCNE4 KCNMA1 KCNT2 KHDRBS1 KHDRBS3 KIAA0040 KIAA1217 KIAA1671 KIF13A KIF21A KIFC3 KITLG KLF12 KLF2 KLF6 KLF8 KLHL13 KLHL23 KLHL29 KLHL5 KMT5B KSR1 L3MBTL4 LAMA3 LAMA4 LAMA5 LAMB1 LARGE1 LBH LCAT LCLAT1 LDB2 LDB3 LDLRAD4 LGALS1 LGI4 LGR4 LGR5 LGR6 LHFPL2 LHFPL6 LIFR LIMA1 LIMD1 LIMS1 LIMS2 LIN7A LMCD1 LMNA LMO3 LMOD1 LONRF1 LOXL2 LPL LPP LRCH1 LRFN5 LRMDA LRP1 LRP5 LRRC37B LRRC8B LRRC8C LRRK2 LSAMP LTBP1 LTBP4 LUC7L2 LURAP1L LYST LZTS1 MACF1 MADD MAGI2 MAMDC2 MAML2 MAML3 MAMLD1 MAN1A1 MAN1C1 MAOA MAOB MAP1B MAP2 MAP2K1 MAP3K14 MAP3K20 MAP3K5 MAP3K7CL MAP4 MAP4K4 MAPK10 MAPKAPK2 MAPRE2 MAPRE3 MAPT MARCKS MARF1 MARK1 MAST4 MATN2 MB21D2 MBD3 MBD5 MBNL1 MBOAT1 MBP MCAM MCC MCF2L MCL1 MCM10 MCTP1 MCU MDFIC ME1 MED13L MEF2A MEF2C MEF2D MEOX2 MERTK MEST MFHAS1 MGAT5 MGP MGST1 MICAL1 MICAL2 MICAL3 MICU3 MID1 MIDEAS MIDN MIGA2 MINDY3 MIS18BP1 MITF MKLN1 MLLT3 MLLT6 MOB1B MOB2 MORC3 MPP7 MPZL1 MRE11 MRPS6 MSI2 MSRB3 MT1E MT1M MT2A MTCL2 MTHFD1L MTIF3 MTMR12 MTMR8 MTUS1 MUC3A MX2 MXD4 MXI1 MXRA8 MYADM MYC MYH10 MYH11 MYL9 MYLIP MYLK MYO10 MYO15B MYO1B MYO1C MYO1D MYO1E MYO3A MYO6 MYOCD MYOF MYOM1 N4BP2L2 NAA35 NAA38 NAA50 NAALADL2 NABP1 NADK2 NAF1 NALCN NAP1L1 NAV1 NAV2 NAV3 NBEA NBEAL1 NBR1 NCK2 NCKAP1 NCKAP5 NCOA1 NCOA7 NCOR1 NCOR2 NDEL1 NDFIP1 NDRG2 NDRG3 NEGR1 NEK11 NES NET1 NEURL1B NEXN NF1 NFASC NFATC2 NFATC4 NFIB NFIL3 NFKBIZ NFYC NGF NHLRC2 NHS NHSL1 NHSL2 NIBAN1 NID1 NID2 NKD1 NLGN1 NLGN4X NLRC5 NMD3 NMNAT2 NNMT NOCT NOS1AP NOSTRIN NOVA1 NPAS3 NPHP4 NPNT NPY1R NR1H3 NR2F2 NR4A1 NR4A3 NR6A1 NRF1 NRG2 NRIP1 NRP1 NRP2 NRXN3 NSD3 NT5DC1 NT5DC3 NTF3 NTN1 NTN4 NTRK2 NTRK3 NUAK1 NUB1 NUDT4 OAF OAZ2 OBSCN OGFRL1 OLFM2 OLFML2B OSBP2 OSBPL10 OSBPL1A OSBPL9 OSMR OSTF1 P2RY14 P3H2 P4HB PABPC1 PAG1 PALD1 PALLD PALM2AKAP2 PAM PAMR1 PANK1 PAPPA PAPPA2 PAPSS2 PARD3 PARD3B PARM1 PARP14 PARP8 PARVA PARVB PATJ PAWR PBRM1 PBX3 PCBP3 PCCA PCDH9 PCED1B PCGF5 PCMTD2 PCNX1 PCOLCE2 PCSK5 PDE10A PDE1A PDE1B PDE1C PDE3A PDE3B PDE4C PDE4D PDE5A PDE7B PDE8A PDE8B PDGFA PDGFC PDGFRB PDIA5 PDK3 PDK4 PDLIM1 PDLIM3 PDLIM5 PDLIM7 PDS5B PDZD2 PDZRN3 PDZRN4 PEAK1 PEAR1 PFDN5 PFKFB3 PFKP PHACTR1 PHACTR2 PHC2 PHF14 PHF3 PHLDB1 PHLDB2 PI4KB PICALM PIEZO2 PIGK PIK3R1 PIN4 PIP4K2A PIP5K1B PKNOX2 PKP4 PLA2G5 PLA2R1 PLCB1 PLCB4 PLCE1 PLCL1 PLD1 PLEKHA5 PLEKHG1 PLEKHG3 PLEKHH2 PLIN2 PLOD1 PLPP1 PLPP3 PLPPR4 PLS3 PLSCR4 PLXNA2 PLXND1 PM20D2 PMP22 PNISR PNPLA3 PODN POLK POLR2J3 PON3 POSTN PPARG PPARGC1B PPFIA2 PPFIBP1 PPM1E PPM1L PPP1CB PPP1R12A PPP1R12B PPP1R9A PPP2CA PPP2R1B PPP2R2B PPP2R2D PPP2R5A PPP3CA PRDM16 PRELID2 PREX2 PRICKLE1 PRKAA2 PRKAR1A PRKAR2B PRKCA PRKCE PRKCH PRKD1 PRKG1 PRKX PRMT9 PROCR PROS1 PRP4K PRRC2C PRRX1 PRSS23 PRTFDC1 PRUNE2 PRXL2A PSD3 PSMA1 PTBP2 PTEN PTGER3 PTH1R PTMS PTP4A3 PTPN12 PTPN13 PTPN14 PTPN3 PTPN9 PTPRE PTPRG PTPRJ PTPRK PTPRN2 PTPRS PVR QKI QTMAN RAB11FIP1 RAB20 RAB28 RAB8B RABGAP1 RABGAP1L RABL6 RAC1 RADIL RAI14 RALA RALGAPA1 RALGPS2 RANBP17 RANBP3L RAP1GDS1 RAPGEF1 RAPGEF2 RAPGEF5 RAPH1 RARB RASA3 RASGEF1B RASL12 RASSF3 RBBP6 RBM20 RBM3 RBMS1 RBMS2 RBPJ RBPMS RBPMS2 RCAN2 RCL1 RCSD1 REEP1 RELL1 RERG RERGL RESF1 RETREG1 REV3L RFTN1 RFX2 RGL1 RGL3 RGS16 RGS3 RGS5 RGS6 RHOB RHOBTB3 RHOJ RIN2 RIPOR2 RNASEH2B RND3 RNF115 RNF144A RNF150 RNF152 RNF180 RNF216 RNF38 ROBO1 ROCK1 ROR1 ROR2 RORA RPH3AL RPL11 RPL22 RPL32 RPL35 RPL37A RPLP2 RPS14 RPS15 RPS15A RPS16 RPS6KA2 RPS6KA3 RPS7 RRAGB RRBP1 RREB1 RSRC2 RTN1 RTN3 RUNX1 RUSC2 RXRA RYK RYR2 SACS SAMD4A SAMHD1 SASH1 SBDS SBSPON SCAPER SCN3A SCN4A SCN4B SDC2 SDCCAG8 SDK1 SEC24D SELENBP1 SEMA4B SEMA5A SEMA5B SEMA6D SEPTIN11 SEPTIN4 SEPTIN6 SEPTIN7 SESN3 SETD5 SETX SFMBT2 SGCD SGIP1 SGMS1 SGPP1 SGSM1 SH2B3 SH2D3C SH3BGRL SH3BP2 SH3D19 SH3KBP1 SH3PXD2B SH3RF1 SH3RF3 SHC1 SHISA6 SHROOM3 SIK2 SIPA1L1 SLC10A6 SLC12A2 SLC12A4 SLC16A7 SLC1A1 SLC20A2 SLC22A15 SLC22A23 SLC22A3 SLC25A18 SLC25A25 SLC25A33 SLC25A43 SLC26A7 SLC2A13 SLC2A3 SLC35D4 SLC35E1 SLC35F1 SLC38A1 SLC38A11 SLC38A2 SLC39A11 SLC41A2 SLC4A4 SLC6A1 SLC7A2 SLC8A1 SLC8B1 SLC9A9 SLCO1C1 SLCO3A1 SLFN12L SLFN13 SLFN5 SLIT2 SLIT3 SLMAP SMARCC1 SMC6 SMG7 SMIM3 SMOC2 SMYD2 SMYD3 SNCAIP SNED1 SNRK SNTA1 SNTB1 SNX31 SNX6 SNX9 SOD2 SON SORBS1 SORBS2 SORBS3 SORL1 SORT1 SOX13 SOX4 SOX5 SOX6 SPARC SPARCL1 SPART SPATA6 SPATS2L SPDYA SPEG SPIRE2 SPOP SPRED1 SPRED2 SPRY1 SPRY2 SPRY4 SPTBN1 SRBD1 SRFBP1 SRGAP1 SRL SRPX SRRM2 SRSF10 SRSF7 SSBP2 SSBP3 SSC5D ST3GAL1 ST3GAL2 ST6GAL1 ST7 STARD8 STAT3 STAT4 STAT5B STAU1 STEAP4 STIM1 STIM2 STK10 STK17A STK17B STK3 STK38L STK39 STUM STX12 STXBP1 SUCNR1 SULF1 SUN1 SUPT3H SUSD1 SUSD5 SUSD6 SVEP1 SVIL SWAP70 SYBU SYN2 SYN3 SYNE1 SYNE2 SYNPO2 SYT1 SYTL2 TAF1D TAGLN TANC1 TAOK1 TAOK3 TASP1 TBC1D1 TBC1D16 TBC1D19 TBC1D8 TBC1D9 TBL1X TBX15 TBX18 TBX2 TBX3 TBX5 TCAIM TCERG1 TCF25 TCF4 TCF7L1 TCTN3 TEAD1 TEAD2 TENT4B TENT5A TESC TESK2 TFPI TGFB1I1 TGFB2 TGFBI TGFBR2 TGFBR3 THBS1 THBS4 THSD7B THY1 TIMP3 TIPARP TJP1 TJP2 TLE2 TLE4 TLN2 TMCC1 TMCC3 TMED5 TMEM108 TMEM131 TMEM131L TMEM132C TMEM135 TMEM165 TMEM204 TMEM38B TMEM51 TMEM62 TMEM74B TMEM94 TMSB10 TMSB4X TMTC1 TMTC2 TNC TNFAIP1 TNFAIP2 TNFAIP8 TNFRSF21 TNIK TNN TNRC6A TNS2 TNS3 TNXB TOP1 TP53BP2 TPM1 TPM2 TPRG1 TRABD2B TRAK1 TRANK1 TRDMT1 TRERF1 TRIB2 TRIM22 TRIM33 TRPC3 TRPC6 TRPM3 TSC22D1 TSEN2 TSHR TSHZ2 TSPAN14 TSPAN15 TSPAN4 TSPAN5 TTC28 TTC39C TTC7A TTC7B TTLL7 TTN TUBA1A TUBGCP5 TULP4 TUSC3 TWSG1 TXNIP TXNRD1 TYMP UACA UBA2 UBE2E2 UBE2H UBE2O UBR4 UMAD1 UNC13B UNC13C UNC5C UPF2 USP25 USP31 USP42 UST UTRN UVRAG VASP VCL VDAC3 VEZT VGLL3 VIPR1 VIPR2 VMP1 VPS13D VPS45 VSTM4 WARS2 WASHC4 WDFY2 WDFY3 WDR86 WFDC1 WIPI2 WNK2 WNT5B WSB1 WTIP WWOX WWP2 XAF1 XKR6 XYLT1 YAF2 YBX3 YPEL2 ZBTB20 ZBTB46 ZBTB7A ZBTB7C ZCCHC24 ZDHHC14 ZEB1 ZEB2 ZFAND3 ZFHX3 ZFHX4 ZFP36 ZFP36L2 ZFPM2 ZMAT1 ZMYND8 ZNF329 ZNF331 ZNF385B ZNF385D ZNF407 ZNF423 ZNF516 ZNF521 ZNF608 ZNF609 ZNF652 ZNF697 ZNF700 ZNF704 ZSWIM6
